Paper: PMC13638890
Gene lists read by software from the paper's tables and supplementary files (Rummagene). Names were converted to human gene symbols, whatever the organism studied; row order is not kept.

Column: 13402_2026_1259_MOESM2_ESM.docx-0-Antibody
Genes (8): ATP1A1, GAPDH, LDHA, PACSIN3, PFKM, PKM, RNF114, SLC2A1

Column: 13402_2026_1259_MOESM2_ESM.docx-1-Gene
Genes (10): ACTB, GAPDH, HK1, HK2, LDHA, PACSIN3, PFKM, PKM, RNF114, SLC2A1
